Paper: PMC3139741
Gene lists read by software from the paper's tables and supplementary files (Rummagene). Names were converted to human gene symbols, whatever the organism studied; row order is not kept.

Column: v1.xml-Table_1-Gene; v1.xml-Table_2-Gene
Genes (6): CLDN11 CNP MAG OLIG2 PDGFRA SOX10
